Gene lists read by software from the paper's tables and supplementary files (Rummagene). Names were converted to human gene symbols, whatever the organism studied; row order is not kept.

Genes (8): CSF2, FGF2, IGFBP2, IGFBP3, IGFBP5, IL2, IL3, PF4
Column: ncomms5172.pdf-0-IGF1

Genes (14): CCL5, CCR5, CD40, CD74, CD80, CD83, CXCL9, IL12B, IL2RA, IL6, LTB, PTGS2, STAT1, VCAM1
Column: ncomms5172.pdf-1-IL1RN

Genes (5): EGR2, IFNB1, RELA, SNAP25, XIAP
Column: ncomms5172.pdf-12-CXCL3

Paper: PMC4090717
